Source: Rummagene, which extracts columns of genes from supplementary tables. Genes are given as human symbols even where the study used another organism, and not in the table's order.

Genes (16): SCARB1, FDX1, HSD17B14, DHCR24, AQP1, NPC1, ABCA1, CYP11A1, CYP11B2, LDLR, APOE, RBP4, ADH1B, CYP17A1, SORD, CYP3A4
Column: hyp-68-1424-s001.docx-1-Gene_symbol

Genes (14): EFNB2, EGR3, HGF, BAMBI, CCL21, EMP2, PDGFRA, PDGFRB, LAMB1, CCN1, NR4A1, SLIT2, VCAN, DPP4
Column: hyp-68-1424-s001.docx-2-Gene_symbol

Genes (8): FBLN1, CSRP1, HBB, AQP1, EMP2, CLDN1, PDGFRA, CYP11B2
Column: hyp-68-1424-s001.docx-3-Gene_symbol

Genes (20): MC2R, GPC3, LGR5, CCN1, GSTA3, PRLR, FOS, FABP3, SLC37A2, FOSB, EDNRA, RRAGD, ANO4, SULT2A1, SFRP4, SYTL5, LRRC39, VCAN, TIPARP, CYP11B2
Column: hyp-68-1424-s001.docx-4-Top_genes_up-regulated

Genes (19): LRRC39, NR4A2, GSTA1, SLC37A2, ADAMTS1, CYP11A1, GPC3, LGR5, JCHAIN, FOS, FABP3, GSTA3, VCAN, CCN1, TIPARP, ZFP36, SULT2A1, PAPSS2, IFITM10
Column: hyp-68-1424-s001.docx-6-Top_genes_up-regulated

Genes (15): SFRP4, LGR5, FZD6, CAV1, WNT4, SNAI2, APCDD1, BICC1, FRZB, SULF2, LEF1, BAMBI, DCDC2, DKK3, GRB10
Column: hyp-68-1424-s001.docx-9-Gene_symbol

Genes (12): FZD6, LEF1, ITGA3, DCDC2, FRZB, LGR5, APCDD1, SNAI2, GRB10, DKK3, BICC1, SFRP4
Column: hyp-68-1424-s001.docx-10-Gene_symbol

Genes (14): DHCR7, CYP17A1, SULT1E1, PON1, CYP11B2, APOE, DHCR24, CYP11A1, PLA2G1B, SORD, CYP39A1, CYP1B1, CYP3A4, RBP4
Column: hyp-68-1424-s001.docx-11-Gene_symbol

Genes (17): GSTM4, PIK3R1, GSTA1, SCARB1, MAP3K5, GSTA3, JUNB, MGST1, CYP3A5, PRKCA, GSTA4, PRKCH, FOS, CYP3A4, JUN, AOX1, FOSB
Column: hyp-68-1424-s001.docx-14-Gene_symbol

Genes (14): UST, ACSF2, ABCA1, FABP6, APOC1, FABP3, ABCB1, ACSL1, NR1H4, SULT2A1, PAPSS2, NR0B2, SREBF1, APOE
Column: hyp-68-1424-s001.docx-15-Gene_symbol

Genes (18): CA2, FCGR3A, ACSS3, CST2, CFI, BEX1, SLC35F1, KLHL4, MYOM1, PTPRZ1, EDNRB, NETO2, TNFSF10, ADGRL3, KIAA1549L, NEFM, HTR2B, VPREB3
Column: hyp-68-1424-s001.docx-16-Top_genes_up-regulated

Genes (11): ATXN7L1, C4orf46, CA2, MYH11, SORD, RNF185, NMI, DDAH1, C6orf52, SMOC2, ZNF277
Column: hyp-68-1424-s001.docx-17-Top_genes_up-regulated

Genes (14): NUDT13, KRT18, SGK1, APOD, DEFB109B, IL7R, NR4A2, MCM9, FOS, ZDBF2, C2orf66, TIPARP, LRRFIP1, DEXI
Column: hyp-68-1424-s001.docx-18-Top_genes_up-regulated

Paper: PMC5100803
